Paper: PMC8987612
Source: Rummagene, which extracts columns of genes from supplementary tables. Genes are given as human symbols even where the study used another organism, and not in the table's order.

Column: mmc4.xlsx-VP_0min_DMSOvSB-Gene; mmc4.xlsx-VP_DMSO_0v10min-Gene; mmc4.xlsx-VP_SB_0v10min-Gene; mmc4.xlsx-VP_10min_DMSOvSB-Gene; mmc1.xlsx-Sheet1-Gene
Caption: Supplemental Dataset S4
Genes (1601): AAK1, ABCC1, ABCF1, ABI1, ABI2, ABL1, ABL2, ACACA, ACAP2, ACIN1, ACLY, ACSS2, ACTL6A, ACTR8, ACVRL1, ADAM10, ADAM17, ADAM9, ADAR, ADD1, ADD2, ADNP, ADRB2, AFAP1, AFF4, AGFG1, AGO2, AGPS, AHCTF1, AHNAK, AHNAK2, AKAP1, AKAP10, AKAP11, AKAP12, AKAP13, AKT1, AKT1S1, ALDOA, AMPD2, ANAPC1, ANAPC2, ANAPC4, ANKHD1, ANKLE2, ANKRD11, ANKRD17, ANKRD26, ANKRD50, ANKS1A, ANLN, ANXA1, ANXA2, AP1M1, AP3B1, AP3D1, APBB2, APEX1, API5, APIP, APMAP, APPL1, ARAF, ARAP3, ARFGAP2, ARFGAP3, ARFGEF1, ARFGEF2, ARFIP1, ARHGAP1, ARHGAP17, ARHGAP21, ARHGAP23, ARHGAP24, ARHGAP29, ARHGAP31, ARHGAP35, ARHGAP4, ARHGAP5, ARHGEF10, ARHGEF11, ARHGEF17, ARHGEF18, ARHGEF2, ARID1A, ARID1B, ARID2, ARID4B, ARK2N, ARL6IP4, ARL6IP6, ARMCX3, ARPC1B, ARPP19, ARVCF, ASAP1, ASAP2, ASCC2, ASPSCR1, ASXL2, ATAD2, ATAD5, ATF2, ATF7, ATF7IP, ATG16L1, ATG2B, ATN1, ATP11C, ATP13A1, ATP1A1, ATP2B1, ATP6V0A2, ATRX, ATXN2, ATXN2L, BAG6, BAP1, BAZ1A, BAZ1B, BAZ2A, BBX, BCAR1, BCAR3, BCAS3, BCKDK, BCL3, BCL9L, BCLAF1, BCR, BICD2, BIN1, BIVM-ERCC5, BMPR2, BMS1, BNIP2, BOD1L1, BPGM, BPTF, BRD2, BRD3, BRD4, BRD8, BRF1, BRPF1, BSG, BTBD10, BUD13, BYSL, BZW1, BZW2, C19orf47, C1orf174, C9orf78, CABIN1, CABLES1, CACTIN, CAD, CALCOCO2, CALD1, CAMK1, CAMK2G, CAMK4, CAMLG, CAMSAP1, CAMSAP2, CANX, CAP1, CAPN15, CAPRIN2, CARHSP1, CARS1, CASC3, CASKIN2, CASP9, CAV1, CAV2, CAVIN1, CAVIN2, CAVIN3, CBL, CBX1, CBX3, CBX5, CBX8, CC2D1A, CCAR2, CCDC86, CCDC88A, CCDC93, CCDC9B, CCM2L, CCNL1, CCNL2, CCNT2, CCNY, CCZ1B, CD2AP, CD2BP2, CDC40, CDC42BPB, CDC42EP4, CDC5L, CDCA5, CDK1, CDK12, CDK13, CDK7, CDK9, CDYL, CEMIP2, CENPC, CENPI, CEP135, CEP152, CEP170, CEP170B, CEP192, CEP55, CETN2, CGNL1, CHAF1A, CHAF1B, CHAMP1, CHD1, CHD1L, CHD2, CHD3, CHD4, CHD8, CHMP7, CHORDC1, CHTOP, CIC, CIRSR, CIT, CIZ1, CKAP4, CKAP5, CLASP1, CLASP2, CLASRP, CLCC1, CLCN7, CLDN11, CLEC14A, CLIP1, CLIP2, CLK1, CMTR1, CNNM3, CNOT12, CNOT2, CNOT4, CNP, COIL, COPB2, CPD, CPSF7, CREBBP, CRIM1, CRIP2, CRK, CRTC2, CRTC3, CRYBG3, CSNK1A1, CSNK1D, CSNK2B, CSRP1, CSTF2, CSTF2T, CSTF3, CTCF, CTDP1, CTDSPL2, CTIF, CTNNA1, CTNNB1, CTNND1, CTPS1, CTR9, CTTN, CTTNBP2NL, CUL4B, CWF19L2, CYB5B, CYBRD1, DAB2, DAB2IP, DAP, DAPK3, DARS1, DAXX, DCBLD1, DCP1A, DCP1B, DCTN2, DCUN1D5, DDB2, DDI2, DDX1, DDX21, DDX39A, DDX41, DDX42, DDX5, DDX51, DDX55, DENND4A, DENND4C, DENND5B, DENR, DEPDC5, DGCR8, DHCR7, DHX29, DHX36, DHX8, DHX9, DIAPH1, DIDO1, DIP2B, DIS3L2, DKC1, DLC1, DLG5, DLGAP4, DLGAP5, DMAP1, DNAH1, DNAJC1, DNAJC2, DNAJC5, DNM1L, DNMBP, DNTTIP2, DOCK10, DOCK5, DOCK6, DOCK7, DOCK9, DPP9, DPYSL2, DPYSL3, DSN1, DST, DTL, DTX3L, DYNC1H1, DYNC1LI1, DYNC1LI2, DYSF, EAF1, EAPP, EBAG9, ECE1, EDC3, EDC4, EEF1D, EEF1G, EEF2, EEF2K, EFCAB7, EFHD2, EFR3A, EGLN1, EHBP1, EHBP1L1, EHD1, EHD2, EHD4, EIF2A, EIF2AK4, EIF2B4, EIF2S2, EIF3CL, EIF3H, EIF3K, EIF4A3, EIF4B, EIF4ENIF1, EIF4G1, EIF4G2, EIF4G3, EIF5, EIF5B, EIPR1, ELAC2, ELAVL1, ELAVL2, ELF1, EMC4, EMD, EMSY, ENAH, ENO1, EP300, EP400, EPB41L2, EPB41L5, EPC2, EPHA2, EPHB2, EPHB4, EPN1, EPRS1, EPS15L1, EPS8, EPS8L2, ERBIN, ERCC6L, ERF, ERG, ESAM, ESF1, ESYT2, ETS1, ETV3, ETV6, EXOC4, EXOC7, EYA3, EZH2, F11R, F2R, FAM114A1, FAM117B, FAM120A, FAM171A1, FAM193A, FAM53C, FAM76B, FAM91A1, FARSA, FASN, FAT4, FBLIM1, FCHO2, FERMT2, FGD1, FGD4, FHOD1, FIP1L1, FKBP15, FKBP3, FKBP8, FLI1, FLII, FLNB, FMNL2, FMNL3, FNBP4, FNDC3A, FOSL2, FOXK1, FOXK2, FOXO1, FRMD4A, FRMD4B, FRMD8, FRYL, FTSJ3, FUBP3, FXR2, FYTTD1, G3BP1, G3BP2, GALNT7, GAPDH, GAPVD1, GART, GATAD2A, GATAD2B, GCN1, GCOM1, GDAP1, GFPT1, GFPT2, GGA2, GIT2, GJA1, GLI3, GLYR1, GMPS, GNL1, GOLGA4, GOLGA5, GORASP1, GORASP2, GPALPP1, GPATCH8, GPBP1L1, GPHN, GPN1, GPRC5A, GPRC5B, GRAMD1A, GRB10, GRK2, GRK5, GRWD1, GSK3A, GSK3B, GTF2F1, GTF3C1, GTF3C2, GTF3C3, GTF3C4, GTPBP1, GYS1, H1-10, H1-3, H2BC17, H4C1, HABP4, HADHA, HARS2, HCFC1, HCLS1, HDAC1, HDAC2, HDGFL2, HEATR1, HEATR3, HEATR6, HECTD1, HELZ, HERC2, HIRIP3, HLA-A, HMG20A, HMGA1, HMGB1, HMGB3, HMGCR, HMGCS1, HMGN1, HMGXB4, HNRNPA2B1, HNRNPA3, HNRNPC, HNRNPH1, HNRNPU, HNRNPUL1, HNRNPUL2, HOMER3, HP1BP3, HPS5, HRH1, HS1BP3, HSD17B4, HSF1, HSP90AA1, HSP90AB1, HSPA12B, HSPA4, HSPB1, HSPD1, HTT, HUWE1, IARS1, IBTK, IFI16, IGF1R, IGF2BP1, IGF2BP2, IGF2R, IL6ST, ILF3, ILK, IMPDH2, INCENP, INO80C, INPP5F, INTS1, INTS10, INTS12, INTS13, INTS9, IPO5, IQGAP1, IQGAP3, IRAK2, IRF2BP1, IRF2BP2, IRF2BPL, ITGA2, ITGA4, ITGB5, ITPKB, ITPR3, ITPRID2, ITSN2, IWS1, JADE3, JCAD, JMJD1C, JUN, JUND, JUP, KANK1, KANK2, KAT5, KAT7, KCNMA1, KDM1A, KDM2A, KDM3A, KDM5A, KDM5C, KDM6A, KDR, KGD4, KHDC4, KHDRBS1, KIAA1143, KIAA1191, KIAA1217, KIAA1549L, KIAA1671, KIDINS220, KIF13B, KIF15, KIF18B, KIF1B, KIF20A, KIF21A, KIF2A, KIF4A, KIF5B, KIFAP3, KLC2, KLF16, KLHDC4, KMT2A, KMT2D, KNOP1, KPNA2, KRI1, KRT18, KSR1, KTN1, LAMTOR1, LARP1, LARP1B, LARP4, LARP4B, LARP7, LBR, LEMD3, LIG1, LIG3, LIMA1, LIN54, LMF2, LMNA, LMNB1, LMO7, LPIN1, LRBA, LRCH1, LRRC47, LRRC8D, LRWD1, LSG1, LSM14A, LUZP1, LYN, MACF1, MADD, MAFF, MAGED1, MAGED2, MAP1B, MAP1S, MAP2K2, MAP2K7, MAP3K11, MAP3K3, MAP3K7, MAP4, MAP4K2, MAP4K3, MAP4K5, MAP7D1, MAP7D3, MAPK1, MAPK3, MAPRE1, MAPRE2, MARCKS, MARCKSL1, MARF1, MAST4, MAT2B, MATR3, MAVS, MBD1, MBOAT7, MCM2, MCM3, MCM3AP, MCM4, MCRIP1, MDC1, MECOM, MECP2, MED1, MED12, MED13, MED14, MED15, MED24, MEPCE, MEX3B, MEX3D, MFAP1, MGA, MGRN1, MIA2, MIA3, MIB2, MICAL3, MICALL1, MICALL2, MIDEAS, MIER1, MINK1, MIS18BP1, MKI67, MKNK1, MKRN2, MLLT1, MLLT3, MME, MOB1B, MON1B, MORC2, MPHOSPH10, MPHOSPH8, MPST, MPZL1, MRE11, MRGBP, MRTFB, MRTO4, MSH6, MSN, MTA1, MTA2, MTA3, MTCL1, MTCL2, MTM1, MTMR1, MTMR10, MTMR12, MTMR6, MTUS1, MVD, MYBBP1A, MYCBP2, MYCT1, MYH9, MYL12A, MYLK, MYO18A, MYO9A, MYO9B, MYOF, N4BP1, NAA30, NAGK, NAP1L4, NARF, NAV1, NAV2, NAV3, NBEAL2, NBN, NCAPD2, NCAPD3, NCAPG, NCBP1, NCBP3, NCK1, NCOA3, NCOR1, NDC1, NDRG1, NDRG4, NDUFV3, NEK9, NELFA, NEMF, NF1, NFAT5, NFATC2IP, NFIA, NFIB, NFIC, NFKB1, NFX1, NHERF2, NHSL2, NHSL3, NIBAN1, NIBAN2, NIFK, NIPBL, NKAP, NKRF, NKTR, NME1-NME2, NMNAT1, NMT1, NMT2, NOB1, NOC2L, NOL12, NOL8, NOLC1, NOP14, NOP2, NOP56, NOP58, NOS3, NOTCH1, NPM1, NR1D1, NR2C2, NSD1, NSD2, NSD3, NSF, NSFL1C, NSMCE3, NSRP1, NUCKS1, NUCLEOLIN, NUF2, NUFIP2, NUMA1, NUMB, NUMBL, NUP107, NUP133, NUP155, NUP160, NUP188, NUP205, NUP35, NUP88, NUP93, NUP98, OCIAD1, OGA, OGFR, ORC2, ORC3, OSBP, OSBPL10, OSBPL11, OSBPL3, OSBPL8, OTUD4, OTUD7B, OXSR1, PACSIN3, PAICS, PAK2, PAK4, PALD1, PALLD, PALM, PALM2AKAP2, PALMD, PANK2, PAPOLA, PAPOLG, PARD3, PARN, PARP2, PARP4, PARVA, PAWR, PAXBP1, PBRM1, PBXIP1, PCBP1, PCDH1, PCF11, PCIF1, PCM1, PCNP, PCNT, PCYT1A, PDAP1, PDCD11, PDCD4, PDE12, PDE4B, PDLIM2, PDLIM4, PDLIM5, PDLIM7, PDPK1, PDS5A, PDS5B, PEA15, PEAK1, PEAR1, PELP1, PEX14, PFKFB2, PFKM, PFKP, PGAM1, PGM2, PGM2L1, PGM3, PGRMC1, PGRMC2, PHACTR4, PHAX, PHC1, PHC2, PHC3, PHF12, PHF14, PHF2, PHF20L1, PHF3, PHF6, PHF8, PHIP, PHKA2, PHKB, PHLDB2, PHRF1, PI4K2A, PI4KB, PIAS1, PIEZO1, PIK3C2A, PIK3R4, PIKFYVE, PIP5K1A, PJA2, PKD2, PKM, PKN3, PKP3, PLCB4, PLCD3, PLCG1, PLCL2, PLEC, PLEKHA1, PLEKHA5, PLEKHO2, PLIN3, PML, PNISR, PNKP, PNN, PNPLA6, POGZ, POLA1, POLA2, POLDIP3, POLR1F, POLR1G, POLR2A, POP1, PPA2, PPFIA1, PPFIBP1, PPFIBP2, PPID, PPIG, PPIP5K2, PPL, PPP1R10, PPP1R12A, PPP1R12C, PPP1R13B, PPP1R13L, PPP1R18, PPP1R35, PPP1R3D, PPP2R5D, PPP4R3A, PPP6R3, PRC1, PRCC, PREX1, PRKAA1, PRKAB1, PRKACA, PRKAR1A, PRKAR2A, PRKAR2B, PRKCA, PRKCD, PRKCH, PRKD2, PRKD3, PRKDC, PRKRA, PRP4K, PRPF3, PRPF31, PRPF6, PRPSAP1, PRPSAP2, PRR12, PRRC2A, PRRC2B, PRRC2C, PSIP1, PSMD1, PSMD2, PSMF1, PTBP1, PTDSS1, PTGES3, PTK2, PTOV1, PTPN1, PTPN12, PTPN14, PTPN2, PTPRB, PTPRF, PUM1, PUM2, PURB, PXN, PYCR2, QSER1, R3HDM1, RAB11FIP2, RAB11FIP5, RAB12, RAB13, RAB5C, RAB8A, RABGAP1, RABGEF1, RACGAP1, RAD18, RAD23B, RAD50, RAF1, RAI1, RALBP1, RALGAPA1, RALGAPB, RALGPS2, RALY, RANBP10, RANBP2, RANBP3, RAPGEF1, RAPGEF2, RAPH1, RASA1, RASAL2, RASIP1, RAVER1, RB1, RB1CC1, RBBP5, RBBP6, RBIS, RBL1, RBL2, RBM10, RBM12, RBM12B, RBM14, RBM15, RBM15B, RBM17, RBM25, RBM26, RBM27, RBM3, RBM33, RBM39, RBM4, RBM5, RBM6, RBMS2, RBMX, RBSN, RC3H1, RCC1, RCOR1, RECQL, RECQL4, RECQL5, RELL1, REPS1, RER1, RERE, RESF1, REST, RETREG3, REXO1, REXO4, RFC1, RFTN1, RFX1, RGS10, RGS3, RHBDF1, RIC8A, RICTOR, RIF1, RIN1, RIN2, RIOK2, RIOK3, RIPOR1, RNF113A, RNF169, RNF2, RNF20, RNF214, RNPC3, ROBO4, ROCK1, ROCK2, RPA1, RPAP3, RPL14, RPL17, RPL18, RPL18A, RPL19, RPL22L1, RPL24, RPL29, RPLP0, RPLP2, RPP25, RPP30, RPRD1A, RPRD1B, RPRD2, RPS10, RPS2, RPS27, RPS3, RPS3A, RPS6, RPS6KA1, RPS6KA3, RPS6KA5, RPS6KB1, RPS8, RPSA, RPTOR, RPUSD2, RRAGC, RRAS, RRAS2, RRBP1, RRP1B, RRP8, RSF1, RSL1D1, RSRC2, RTKN, RUFY2, RYBP, S1PR1, SAFB, SAFB2, SAMD1, SAMD4A, SAMD4B, SAMHD1, SAP30, SAP30L, SASH1, SCAF1, SCAF11, SCAF8, SCARF1, SCML2, SCRIB, SCYL2, SDAD1, SDE2, SEC16A, SEC22B, SEC24B, SEC31A, SEC63, SEMA6B, SENP1, SENP3, SENP6, SENP7, SEPTIN6, SEPTIN7, SEPTIN9, SERBP1, SET, SETD1A, SETD2, SETX, SF1, SF3A1, SF3B1, SF3B2, SFPQ, SFSWAP, SH2D3C, SH3BP4, SH3D19, SH3KBP1, SH3PXD2B, SH3RF1, SHANK3, SHKBP1, SHROOM2, SHROOM3, SHROOM4, SHTN1, SIK3, SIN3A, SIPA1, SIPA1L1, SIPA1L3, SIRT6, SKIC2, SKP1, SLAIN2, SLC12A2, SLC12A6, SLC12A7, SLC16A1, SLC20A1, SLC26A2, SLC29A1, SLC30A1, SLC33A1, SLC35G2, SLC38A1, SLC39A11, SLC4A1AP, SLC4A7, SLC7A11, SLC9A1, SLF2, SLK, SLTM, SLU7, SLX4, SMAD5, SMARCA1, SMARCA4, SMARCA5, SMARCAD1, SMARCAL1, SMARCC1, SMARCC2, SMC4, SMC5, SMCHD1, SMCR8, SMG1, SMG6, SMG7, SMG8, SMG9, SMN1, SNAP23, SNAPC4, SNAPIN, SNIP1, SNRK, SNRNP70, SNRPC, SNTB2, SNX1, SNX17, SORBS2, SORBS3, SOS1, SOX13, SP110, SP2, SPAST, SPATS2, SPATS2L, SPECC1L, SPEG, SPEN, SPIRE1, SPR, SQSTM1, SRC, SRCAP, SREK1IP1, SRFBP1, SRGAP1, SRP72, SRPK1, SRRM1, SRRM2, SRRT, SRSF10, SRSF11, SRSF2, SRSF6, SRSF9, SSB, SSH1, SSR3, SSRP1, STAG2, STARD13, STAU1, STAU2, STIM2, STK10, STK39, STMN1, STOM, STRIP1, STRN, STT3B, STUB1, STX4, SUB1, SUDS3, SUGP1, SUGP2, SUN2, SUPT16H, SUPT5H, SUZ12, SYAP1, SYMPK, SYNCRIP, SYNE1, SYNJ1, SYNJ2, SYNM, SYNPO, SYNRG, SYTL4, SYVN1, SZRD1, TACC2, TAF1, TAF7, TAF9, TAF9B, TAGLN2, TANC1, TAOK1, TAOK2, TASOR, TASOR2, TBC1D1, TBC1D10B, TBC1D22A, TBC1D24, TBC1D4, TBC1D5, TCEA1, TCEAL4, TCF12, TCF20, TCF4, TCOF1, TCP11L1, TELO2, TEP1, TERF2, TEX2, TFAM, TFE3, TFIP11, TGFB1I1, TGFBR2, TGFBRAP1, TGS1, THOC2, THOC5, THRAP3, THUMPD1, TIMELESS, TJP1, TJP2, TLE3, TLE4, TLK1, TLK2, TLN1, TMCO1, TMEM115, TMEM131, TMEM181, TMEM185B, TMEM214, TMEM230, TMEM237, TMF1, TMOD3, TMPO, TMX1, TNRC6A, TNRC6C, TNS1, TNS2, TNS3, TOMM34, TOMM70, TOP2A, TOPBP1, TOR4A, TP53, TP53BP1, TP53I11, TPD52L2, TPI1, TPR, TRA2A, TRA2B, TRAFD1, TRAM1, TRIM22, TRIM25, TRIM28, TRIM3, TRIM33, TRIM47, TRIO, TRIP10, TRIP11, TRIP6, TRIT1, TRMT1L, TRMT61A, TRPT1, TRRAP, TSC2, TSC22D4, TSEN2, TSLIG2, TSNAX, TTC28, TTC7B, TTF1, TTF2, U2AF2, U2SURP, UBA1, UBAP2L, UBE2J1, UBE2O, UBE4B, UBN1, UBR4, UBR5, UBTD1, UBTF, UBXN6, UCKL1, UFD1, UHRF1, UIMC1, UMPS, UNC119B, UNC13B, UNG, UPF1, UPF3B, URI1, USO1, USP10, USP14, USP15, USP24, USP32, USP34, USP36, USP42, USP6NL, USP8, UTP14A, UTP3, UTRN, UVRAG, VAPB, VASP, VCPIP1, VDAC1, VDAC2, VEPH1, VIM, VIRMA, VPS50, VPS8, VRK2, VRK3, WAC, WAPL, WASF2, WASHC2A, WASHC2C, WASL, WBP11, WDFY3, WDHD1, WDR20, WDR3, WDR33, WDR44, WDR47, WDR62, WDR70, WDR75, WDR77, WIPF2, WIZ, WNK1, WRAP53, WWTR1, XPC, XPO4, XRN2, YBX1, YBX3, YEATS2, YES1, YJU2, YLPM1, YTHDC1, YTHDC2, YTHDF1, YY1, ZBTB21, ZBTB38, ZBTB7A, ZC2HC1A, ZC3H11A, ZC3H13, ZC3H14, ZC3H18, ZC3H3, ZC3H4, ZC3HC1, ZCCHC17, ZCCHC8, ZCRB1, ZDHHC18, ZDHHC5, ZEB1, ZFC3H1, ZFP36L1, ZFP36L2, ZFP91, ZFR, ZFYVE16, ZFYVE19, ZFYVE26, ZGPAT, ZKSCAN1, ZMYM3, ZMYM4, ZNF148, ZNF185, ZNF22, ZNF316, ZNF318, ZNF326, ZNF362, ZNF512, ZNF512B, ZNF521, ZNF526, ZNF574, ZNF579, ZNF592, ZNF609, ZNF638, ZNF644, ZNF687, ZNF800, ZNF830, ZYX, ZZEF1

Column: mmc3.xlsx-Sheet1-Gene
Caption: Supplemental Dataset S3
Genes (499): AAK1, ABCF1, ABI1, ACIN1, ACVRL1, ADAM17, ADAM9, ADD2, ADNP, ADRB2, AFF4, AHNAK, AHNAK2, AKAP1, AKAP10, AKAP11, AKAP12, AMPD2, ANKRD11, ANKRD17, ANKS1A, ANLN, AP3B1, APMAP, ARAF, ARAP3, ARFGEF1, ARFGEF2, ARFIP1, ARHGAP21, ARHGAP23, ARHGAP29, ARHGAP31, ARHGAP35, ARHGAP5, ARHGEF10, ARHGEF17, ARHGEF18, ARHGEF2, ARID2, ARID4B, ARPC1B, ARVCF, ASXL2, ATP2B1, ATRX, ATXN2, BAP1, BAZ2A, BBX, BCAR3, BCL9L, BCLAF1, BCR, BIN1, BMPR2, BRD2, C9orf78, CABLES1, CAMSAP2, CARHSP1, CASKIN2, CASP9, CAVIN2, CBL, CBX5, CCDC88A, CCNL1, CDC42BPB, CDC42EP4, CDK12, CDK13, CEMIP2, CEP170, CEP170B, CEP55, CGNL1, CHAF1B, CHD1, CHD8, CIC, CLASP1, CLCC1, CLIP1, CNOT12, CNOT2, CNP, CRIM1, CRTC2, CRTC3, CRYBG3, CSTF2, CTTN, CTTNBP2NL, CUL4B, DAB2, DAB2IP, DCP1A, DDX1, DDX55, DENND5B, DEPDC5, DHX36, DIDO1, DLGAP4, DNMBP, DOCK10, DOCK5, DOCK7, DTL, DTX3L, DYNC1H1, DYNC1LI1, DYNC1LI2, EEF1D, EFR3A, EHBP1L1, EHD2, EIF5B, ELAC2, EMD, EPB41L2, EPHA2, EPRS1, EPS8, ERF, ESAM, F11R, F2R, FAM171A1, FAM193A, FBLIM1, FCHO2, FGD1, FHOD1, FIP1L1, FLNB, FMNL3, FOXK2, FOXO1, FRMD4A, FRMD4B, GART, GATAD2B, GGA2, GIT2, GJA1, GPATCH8, GPRC5A, GRK5, GSK3A, GTF2F1, GTF3C1, H1-3, HADHA, HEATR1, HEATR3, HEATR6, HELZ, HLA-A, HMGB1, HNRNPC, HNRNPU, HOMER3, HPS5, HRH1, HSPB1, HUWE1, IBTK, INCENP, INPP5F, INTS1, IQGAP1, IQGAP3, IRF2BP2, IRF2BPL, ITGB5, ITPR3, ITPRID2, ITSN2, JADE3, JUN, KANK1, KDM2A, KDM5C, KDR, KHDRBS1, KIAA1671, KIF15, LARP1, LIG1, LIN54, LMF2, LMNA, LSG1, LUZP1, LYN, MAP1B, MAP1S, MAP3K11, MAP4, MAP4K2, MAP7D1, MAP7D3, MAPK1, MAPK3, MAPRE1, MAPRE2, MARCKSL1, MAST4, MAT2B, MATR3, MAVS, MCM3AP, MDC1, MED1, MED14, MED15, MED24, MEPCE, MFAP1, MIA2, MIA3, MICAL3, MICALL1, MIDEAS, MINK1, MKI67, MME, MORC2, MPHOSPH10, MRTO4, MTCL1, MTM1, MTMR12, MYCBP2, MYCT1, MYO9B, N4BP1, NAV1, NAV3, NBEAL2, NCAPD2, NCBP1, NCK1, NCOR1, NDRG1, NEK9, NELFA, NF1, NFIC, NHERF2, NKTR, NOP56, NOP58, NOS3, NSF, NUCKS1, NUP107, NUP133, NUP155, NUP98, OSBP, OSBPL10, OSBPL11, OSBPL3, OTUD4, PAK2, PALM, PANK2, PARD3, PARP4, PBRM1, PCBP1, PCM1, PDAP1, PDCD4, PDLIM5, PDLIM7, PDS5B, PEAK1, PELP1, PFKFB2, PGM2L1, PHF14, PHF2, PHF8, PHIP, PHLDB2, PHRF1, PI4KB, PIKFYVE, PIP5K1A, PKN3, PLEC, PLEKHA1, PML, PNN, POLA1, POLR1F, POLR2A, PPFIA1, PPFIBP2, PPID, PPIG, PPIP5K2, PPL, PPP1R10, PPP1R12A, PPP1R18, PPP1R35, PPP4R3A, PRCC, PRKAB1, PRKRA, PRPF6, PRPSAP2, PRRC2B, PTGES3, PTK2, PTPN1, PTPN12, PTPN14, PUM1, PUM2, PXN, RAB11FIP5, RAB13, RABGAP1, RABGEF1, RACGAP1, RAI1, RALGAPA1, RALGPS2, RANBP2, RAPGEF2, RAPH1, RASIP1, RAVER1, RB1CC1, RBBP6, RBIS, RBL1, RBM14, RBM15, RBM15B, RBM5, RBMX, RBSN, RC3H1, RCOR1, RELL1, REPS1, RESF1, RFTN1, RIF1, RNF2, RNF214, ROBO4, ROCK1, ROCK2, RPL19, RPS6, RPS6KA3, RRP1B, RSF1, S1PR1, SAMD4A, SAMD4B, SAMHD1, SAP30, SASH1, SCAF1, SCAF11, SCARF1, SEC31A, SEC63, SEMA6B, SENP1, SENP7, SEPTIN6, SEPTIN9, SERBP1, SETD1A, SETD2, SF3A1, SF3B1, SH2D3C, SH3BP4, SH3KBP1, SHANK3, SHROOM2, SHROOM3, SHROOM4, SIN3A, SIPA1L1, SLAIN2, SLC12A2, SLC12A7, SLC33A1, SLC39A11, SLC9A1, SLTM, SMARCA1, SMARCA4, SMARCC1, SMG1, SMN1, SNTB2, SOS1, SPECC1L, SPEN, SPIRE1, SRCAP, SRGAP1, SRRM1, SRRM2, SRSF11, SSB, STK10, STMN1, SUGP1, SUN2, SUPT5H, SYMPK, SYNCRIP, SYNJ2, SYNRG, SYTL4, TAF9, TANC1, TBC1D1, TBC1D10B, TCF20, TCOF1, TEX2, TFAM, TGFB1I1, TGS1, THOC5, THRAP3, THUMPD1, TJP1, TJP2, TLK2, TMEM131, TMPO, TMX1, TNRC6A, TNS3, TOMM34, TOPBP1, TOR4A, TPR, TRIM22, TRIM28, TRIM3, TRIM47, TRIO, TRIP10, TRRAP, TSC2, TSC22D4, TSLIG2, TTC28, TTF2, UBA1, UBE2J1, UBE2O, UBR5, URI1, USP32, VIM, WAC, WASHC2A, WBP11, WDR20, WDR44, WIZ, XPC, YJU2, YTHDC2, ZC3H11A, ZC3H13, ZC3H4, ZC3HC1, ZCCHC8, ZDHHC5, ZFC3H1, ZFP91, ZFYVE16, ZNF318, ZNF326, ZNF521, ZNF609, ZNF638, ZNF830, ZYX, ZZEF1
